Paper: PMC7296827
Gene lists read by software from the paper's tables and supplementary files (Rummagene). Names were converted to human gene symbols, whatever the organism studied; row order is not kept.

Column: Data_Sheet_1.docx-1-Genes
Caption: genes on each module varied between 2 and 833 (gray and turquoise colors, respectively) (**Table S1**)  Click here for additional data file
Genes (39): ARG1, AZU1, BPI, CAMP, CCR7, CCT2, CHI3L1, CHIT1, CRISP3, CTSG, CXCL1, CXCR1, CXCR5, DEFA1B, DEFA3, DEFA4, DSC2, ELANE, FOLR3, GNS, HP, JUP, LCN2, LEF1, LTF, MMP8, MMP9, MPO, MS4A3, ORM2, PGLYRP1, PRTN3, PTX3, RETN, RNASE2, RNASE3, SLPI, TCN1, TNFAIP6
